Source: Rummagene, which extracts columns of genes from supplementary tables. Genes are given as human symbols even where the study used another organism, and not in the table's order.

Genes (1615): AACS, AADAT, ABCA12, ABCA7, ABCA8, ABCA9, ABCB1, ABCB5, ABCC4, ABCG1, ABCG2, ABCG4, ABHD2, ABHD8, ABI2, ABI3BP, ABLIM3, ABTB2, ABTB3, ACACB, ACAP3, ACAT2, ACBD7, ACE, ACSM5, ACTA2, ACTG2, ACVRL1, ADA, ADAM11, ADAM12, ADAMTS1, ADAMTS10, ADAMTS18, ADAMTS5, ADAMTS7, ADAMTS9, ADAMTSL1, ADAMTSL2, ADCY6, ADGRA2, ADGRD2, ADGRF5, ADGRG1, ADGRG6, ADGRL3, ADIPOQ, ADM, ADORA2A, ADORA2B, ADRA1D, ADRB2, ADTRP, AEBP1, AFAP1, AFAP1L2, AGMAT, AGMO, AGR2, AGTRAP, AGXT2, AHCYL1, AICDA, AIF1L, AK5, AK9, AKAP12, AKNAD1, ALCAM, ALDH1A2, ALDH1L2, ALDH7A1, ALK, ALOX5, ALPK2, ALPL, ALX4, AMD1, AMDHD1, AMIGO2, AMIGO3, AMOTL2, AMY2A, ANAPC2, ANGPT2, ANGPT4, ANGPTL4, ANGPTL7, ANK2, ANKRD24, ANO1, ANO4, ANPEP, ANXA2, AOC3, AOX1, AP1S1, APBB1IP, APOH, APOLD1, ARAP3, ARHGAP15, ARHGAP31, ARHGDIG, ARHGEF16, ARHGEF28, ARHGEF4, ARMH1, ARMH4, ARSJ, ASAP2, ASB9, ASIC1, ASNS, ASPM, ASTN1, ATF3, ATF4, ATOH8, ATP12A, ATP2A3, ATP6V0A4, ATP6V1C2, ATP7B, ATP8A2, ATXN1, AVPR1A, B3GAT2, B4GALNT4, BAALC, BATF3, BCAN, BCAT1, BCKDHB, BCL2L15, BCL6, BDP1, BEND4, BHLHE23, BHMT2, BICDL1, BIRC7, BLK, BLOC1S1, BMP2, BMP3, BMP4, BMP5, BNC2, BPNT2, BRCA1, BST1, BTBD17, BUB1, BUB1B, C14orf132, C17orf58, C1QA, C1QC, C1QL2, C1QTNF1, C1QTNF5, C1orf115, C2, C2CD2, C2CD4A, C3, C4A, C7, C8orf34, CA2, CA8, CA9, CACNA1C, CACNA1D, CACNA1E, CACNA1H, CACNA2D1, CACNB2, CALCA, CALCR, CALCRL, CALD1, CALML4, CALN1, CAMK2N1, CAP2, CAPN5, CAPN6, CARD11, CARTPT, CASP10, CAVIN1, CAVIN4, CBARP, CBFA2T3, CBLIF, CBLN2, CBX2, CCBE1, CCDC141, CCDC169, CCDC80, CCDC85A, CCK, CCL21, CCN1, CCN2, CCN3, CCN4, CCND1, CCNK, CCR6, CD109, CD14, CD2, CD24, CD36, CD55, CD74, CD9, CD99, CDH11, CDH13, CDH23, CDH4, CDH8, CDHR3, CDKAL1, CDKN1A, CDKN1C, CDR2L, CDS1, CDT1, CEBPA, CENPC, CENPE, CENPF, CENPH, CENPU, CENPW, CEP57L1, CETP, CFAP20DC, CFAP263, CFAP57, CFAP61, CFAP91, CFH, CGA, CGREF1, CH25H, CHAC1, CHAD, CHCHD10, CHIC2, CHL1, CHN2, CHRM3, CHRM4, CHRNB2, CHST1, CHST11, CHST15, CHST8, CHST9, CIB1, CIDEA, CIDEC, CIITA, CITED2, CITED4, CKAP2, CKB, CKMT1B, CKMT2, CKS1B, CLCN4, CLDN11, CLEC19A, CLIC2, CLIC6, CLK3, CLMP, CLPX, CLU, CLXN, CMKLR1, CMTM3, CNN2, CNN3, CNRIP1, CNTFR, CNTLN, CNTN1, CNTN4, CNTNAP2, COCH, COG5, COL12A1, COL13A1, COL16A1, COL1A1, COL1A2, COL25A1, COL27A1, COL3A1, COL4A5, COL4A6, COL6A1, COL6A2, COL6A3, COL7A1, COL8A1, COL8A2, COLEC11, COLEC12, COMMD1, COMT, CORO1C, CORO2A, CPAMD8, CPAP, CPE, CPEB2, CPED1, CPLX1, CPN1, CPNE1, CPNE4, CPNE8, CPQ, CPXM1, CPXM2, CRABP2, CRB1, CRIP1, CRISPLD2, CRLF1, CRPPA, CRYAB, CRYM, CSF1, CSMD1, CSMD2, CSRP1, CST3, CSTPP1, CTHRC1, CTIF, CTSA, CTSK, CTSO, CXCR4, CYB5A, CYP1B1, CYP26B1, CYP51A1, CYTH4, CYTL1, DAAM1, DAB2, DACH2, DAD1, DAPK3, DBN1, DBNDD2, DCAF12L2, DCBLD1, DCDC2, DCLK2, DCN, DDR2, DEK, DENND1B, DEPTOR, DES, DHCR24, DHCR7, DHFR, DHRS11, DHRS13, DICER1, DIRAS1, DLEC1, DLGAP2, DLL4, DMBT1, DMRT1, DMRT2, DMXL1, DNAAF11, DNAH9, DNAJC12, DNASE1L3, DNASE2B, DND1, DOC2B, DOCK11, DOK6, DPEP1, DPEP2, DPP10, DPP4, DPP6, DPYSL4, DRC1, DRD2, DRD3, DSCAM, DTD2, DTL, DTNBP1, DUSP1, DUSP10, DUSP28, DUSP4, DUSP5, DUSP6, DUSP8, DYM, E2F3, E2F7, EAF2, ECE2, ECRG4, ECSCR, ECT2, EDA2R, EDNRA, EDNRB, EEF1A2, EEF2, EEPD1, EFCAB12, EFHC1, EFHD1, EGFL7, EGFLAM, EGLN3, EGR1, EGR2, EGR3, EGR4, EHD4, EIF3E, EIF3M, ELAPOR1, ELF3, ELFN1, ELL, ELL2, ELN, EMILIN2, EML5, EMP1, EMX2, ENC1, ENPP3, ENTPD1, ENTPD3, ENTREP1, ENTREP3, EPB41, EPB41L4B, EPDR1, EPHA2, EPHA3, EPHA4, EPHX3, EPN3, ERCC6L, ERICH6, ERLEC1, ERMN, ESYT3, ETV1, EVA1A, EVA1C, EXOC3L1, EXOC3L4, EXTL1, EYA4, EZH2, F7, FAABTP, FABP3, FADS1, FADS2, FADS6, FAM110C, FAM124B, FAM131A, FAM162B, FAM168A, FAM171B, FAM181B, FAM8A1, FANCL, FAP, FAS, FAT3, FBLN2, FBLN5, FBLN7, FBP1, FBXL16, FBXO41, FBXO5, FDFT1, FDPS, FDXR, FEM1A, FEZF2, FGA, FGB, FGD5, FGF10, FGF18, FGF2, FGF9, FGFR4, FGFRL1, FGG, FGR, FHDC1, FHL1, FHL3, FHL5, FIGNL2, FJX1, FKBP11, FLI1, FLRT2, FLT1, FMN2, FMNL2, FMOD, FN1, FNDC1, FNDC3A, FOLH1, FOS, FOXC2, FOXG1, FOXL1, FOXL2, FOXL3, FOXO6, FOXP2, FREM1, FRMD4B, FRMD6, FSHR, FSTL1, FSTL5, FUCA1, FUT6, FXYD6, FZD1, FZD10, FZD4, FZD5, GABRA4, GABRE, GABRG2, GABRG3, GAD1, GADD45B, GADL1, GAK, GALNT14, GALNT15, GALNT2, GALNT6, GATA2, GATA3, GCH1, GCNT4, GDA, GDPD4, GEM, GFOD1, GFPT2, GFRA4, GGT5, GIMAP8, GIN1, GINS2, GIPR, GJA1, GJA4, GJC2, GK2, GLDC, GLDN, GLI1, GLI2, GLIS1, GLP1R, GLRX, GLRX2, GLUL, GMPR2, GNA14, GNAQ, GNG10, GNG11, GNRHR, GPC3, GPC4, GPD1, GPM6B, GPR12, GPR139, GPR142, GPR180, GPR183, GPR34, GPR37L1, GPR50, GPR63, GPR65, GRB10, GRB14, GRB7, GREB1, GREM2, GRIA1, GRIA2, GRIK2, GRIN2C, GRIP1, GRM4, GRM7, GRP, GRTP1, GSG1, GSG1L, GSN, GSTA2, GSTO2, GTSE1, GTSF1, GUSB, GXYLT2, HAVCR1, HCK, HCLS1, HCN1, HEBP1, HEPACAM, HEPHL1, HEXB, HEY2, HEYL, HGF, HHEX, HHIP, HHLA2, HIC1, HID1, HINT3, HIPK2, HMGA2, HMGCR, HMGCS1, HOXB2, HPGDS, HPX, HRH1, HS3ST2, HS3ST4, HS3ST5, HSD17B7, HSPA2, HSPE1, HTR1E, HTR4, HTRA1, HTRA3, HUNK, ICOSLG, ID1, ID2, ID3, ID4, IDI2, IFT27, IGDCC4, IGF2, IGFBP2, IGFBP4, IGFBP5, IGFBP7, IGFN1, IGSF10, IKBKE, IL11RA, IL15, IL18BP, IL1R1, IL1RAPL2, IL34, IL7R, INHBA, INHBB, INIP, INSIG1, INSM1, INSR, INSRR, IP6K3, IQGAP2, IQGAP3, IQSEC3, IRAG1, ISYNA1, ITGA11, ITGA2, ITGA7, ITGA8, ITGA9, ITGB3, ITGB4, ITGBL1, ITM2C, ITPKA, JAG1, JAKMIP3, JARID2, JPH1, JUN, KBTBD11, KCNAB1, KCNC4, KCNE4, KCNF1, KCNG2, KCNH6, KCNIP1, KCNJ12, KCNJ2, KCNK17, KCNK2, KCNK3, KCNK4, KCNMB1, KCNMB4, KCNQ4, KCNS1, KCNT1, KCNV1, KCTD17, KEL, KHDRBS2, KHDRBS3, KIAA0319, KIAA1210, KIAA1549L, KIAA1755, KIF12, KIF13A, KIF15, KIF20A, KIF20B, KIF23, KIF25, KIF26A, KIF26B, KIF2C, KIF4B, KIF5A, KIFBP, KIFC1, KITLG, KL, KLF13, KLF15, KLF2, KLF5, KLF6, KLHDC8B, KLHL1, KLHL6, KNTC1, KPNA2, LAMA2, LAMA4, LAMB1, LAMC3, LAPTM4B, LAS1L, LBX2, LCORL, LDHA, LDHB, LEF1, LEPR, LFNG, LGALS2, LGMN, LGR5, LHFPL1, LHX2, LHX5, LINGO1, LIPA, LIPG, LMCD1, LMO1, LMO2, LMOD1, LNX1, LOC102724197, LOX, LOXHD1, LOXL1, LPAR1, LPL, LRIG3, LRP1B, LRP4, LRRC15, LRRC17, LRRC20, LRRC32, LRRC55, LRRC7, LRRC73, LRRC75B, LRRTM1, LRRTM2, LRRTM3, LRTM2, LSS, LTBP1, LTBP2, LTK, LUM, LVRN, LY86, LYN, LYVE1, LYZ, LZTS1, MAB21L3, MAF, MAFA, MAFB, MALT1, MAN1A1, MAP3K9, MAPK10, MARCO, MBOAT1, MBTPS2, MCM2, MCM5, MCOLN2, MCUR1, MDFIC, MDGA1, MDK, MEF2B, MEI1, MEOX2, MET, METRNL, MFAP2, MFSD2A, MGARP, MGAT5, MGLL, MGP, MGST2, MICALL2, MID1IP1, MIEF2, MINAR1, MKX, MLC1, MMP17, MMP2, MMP28, MMP9, MOB3C, MOBP, MOV10L1, MPC1L, MPP1, MPZ, MRAS, MRC2, MRPL15, MRPL49, MSMO1, MSRB3, MST1, MTCL3, MTHFD2, MUSTN1, MVD, MX1, MXD3, MXRA5, MXRA7, MXRA8, MYC, MYCL, MYCN, MYCT1, MYH11, MYH15, MYH7, MYL12A, MYL9, MYLIP, MYLK, MYLK4, MYO3A, MYO3B, MYO7A, MYOF, MYORG, N4BP2, NAAA, NAB2, NACAD, NADK2, NALCN, NANOS1, NCAPH2, NCS1, NDP, NDRG1, NEB, NEFL, NEFM, NET1, NEURL1, NEUROD1, NFKBIA, NGF, NGFR, NHLH1, NHLRC1, NHSL2, NICOL1, NID1, NIM1K, NINJ2, NIPAL1, NKAIN1, NKAIN4, NKD1, NKIRAS1, NKX2-1, NKX6-2, NLGN4Y, NMRAL1, NMRK2, NOL7, NOS1, NPAS2, NPFFR2, NPPC, NPTX1, NPY, NPY4R, NR0B1, NR2C2AP, NR2E1, NR2F1, NR4A2, NR5A1, NR5A2, NREP, NRG1, NRG4, NRIP1, NRN1L, NRROS, NRSN1, NRXN3, NSDHL, NSF, NT5E, NTM, NTN1, NTN3, NTN4, NTRK2, NUCB2, NUP153, NUP160, NUSAP1, NXPH3, NXT2, OAF, OASL, OGDHL, OGN, OIT3, OLFM1, OLFM4, OLFML2B, OLFML3, OPCML, OPN3, OPTC, OSMR, OTOGL, OTOP1, OVCA2, OVCH2, P2RX2, P2RX4, P2RY1, P2RY13, P2RY2, P2RY6, P2RY8, PACSIN1, PAK1IP1, PALM, PALMD, PAM, PAMR1, PANX2, PAPSS2, PAQR7, PARD6A, PBK, PCBD1, PCBD2, PCDH11X, PCDH17, PCDH18, PCDH20, PCGF5, PCOLCE2, PCSK6, PCYOX1L, PDE10A, PDE1A, PDE1B, PDE1C, PDE3B, PDE4B, PDE4C, PDE4D, PDE8B, PDGFB, PDGFD, PDGFRA, PDGFRL, PDLIM1, PDLIM5, PDLIM7, PFKFB3, PGBD5, PGF, PGM2, PGR, PHACTR1, PHEX, PHKA2, PHLDA1, PHLDA2, PHYHD1, PIANP, PIK3AP1, PIK3R1, PIK3R3, PIK3R5, PIM3, PITPNM1, PITPNM2, PITX3, PKIG, PKP3, PLA1A, PLAAT1, PLAC9, PLBD1, PLCH1, PLCL1, PLCL2, PLCXD2, PLEKHF1, PLEKHG1, PLEKHG3, PLIN5, PLK1, PLK2, PLP1, PLP2, PLPP3, PLXDC2, PLXNB3, PMAIP1, PMP22, PNPLA3, PODN, POLR3K, PON1, POPDC1, POPDC2, POPDC3, POSTN, POU1F1, POU2AF1, POU3F2, POU4F1, POU4F2, PPARGC1A, PPARGC1B, PPAT, PPDPF, PPDPFL, PPIC, PPIP5K2, PPP1R14C, PPP1R14D, PPP1R17, PPP1R1A, PPP1R3B, PPP4R4, PRDM1, PRDM16, PRDM5, PRDX6, PRELP, PREX2, PRICKLE1, PRKCA, PRKCH, PRKCQ, PRKG1, PRKG2, PRL, PRLHR, PRMT2IP, PROCR, PRODH, PROK2, PROSER2, PROX1, PRRG1, PRRX1, PRSS35, PRTG, PSMC3IP, PSPH, PTBP3, PTCH1, PTCH2, PTER, PTGDR, PTGDS, PTGER3, PTGER4, PTGES, PTGFR, PTGS1, PTN, PTPN3, PTPN5, PTPN6, PTPRB, PTPRD, PTPRN, PTPRZ1, QPRT, QRSL1, RAB31, RAB39A, RAB3C, RAB8B, RAD23B, RAD54L, RAD54L2, RALGAPA2, RAMP3, RAPGEF3, RARRES1, RARRES2, RASAL1, RASD1, RASGRP3, RASL11A, RASL11B, RASL12, RASSF2, RASSF3, RASSF9, RAX, RBBP8, RBKS, RBM47, RBPJL, RCSD1, RD3, RDH11, REDIC1, REELD1, RELL2, RELN, RERGL, RET, RFLNA, RFLNB, RFTN2, RFX2, RFX3, RGCC, RGL1, RGMB, RGS1, RGS11, RGS19, RGS2, RGS3, RGS7BP, RHBDL3, RHOBTB3, RHOC, RHOU, RIT2, RLN3, RMI1, RNASE6, RNF144B, RNF157, RNF182, RNF208, ROBO1, ROBO2, RP1, RPS27L, RRAD, RRM2, RSKR, RSPO1, RSPO3, RTN4RL2, RUNX1, RUNX1T1, S100A1, S100A12, S100A4, S100A6, S100B, SALL3, SAMSN1, SBK1, SBSPON, SC5D, SCARA3, SCARA5, SCARF1, SCARF2, SCD, SCG2, SCG3, SCG5, SCGN, SCN1A, SCN9A, SCNN1B, SCUBE3, SDC1, SDK2, SDSL, SEC24D, SELP, SEMA3D, SEMA3F, SEMA3G, SEPTIN11, SEPTIN9, SERPINB1, SERPINE2, SERPINF1, SESN1, SESN2, SEZ6, SFRP1, SFT2D1, SFXN1, SGCD, SGIP1, SGK1, SGK3, SH2B2, SH2D2A, SH2D6, SH3RF3, SHANK2, SHCBP1, SHH, SHISA2, SHISA6, SHISA8, SHISAL2A, SHOX2, SIGIRR, SIK2, SIK3, SIPA1L2, SIRT5, SIX3, SIX6, SKAP2, SKOR1, SLBP, SLC12A5, SLC13A3, SLC13A5, SLC16A1, SLC16A12, SLC16A5, SLC16A6, SLC17A6, SLC17A9, SLC1A2, SLC1A3, SLC22A16, SLC22A3, SLC23A2, SLC24A5, SLC25A30, SLC26A1, SLC26A4, SLC27A1, SLC28A3, SLC2A10, SLC2A13, SLC30A10, SLC35A1, SLC35F3, SLC38A1, SLC39A6, SLC46A3, SLC47A1, SLC47A2, SLC4A10, SLC4A8, SLC52A3, SLC5A1, SLC6A1, SLC6A11, SLC6A17, SLC6A8, SLC6A9, SLC7A5, SLC8A2, SLCO1C1, SLCO2B1, SLCO4C1, SLIT3, SLITRK2, SMAD6, SMAD7, SMC2, SMIM45, SMIM5, SMKR1, SMOC2, SMPD3, SMPDL3B, SMTN, SMURF1, SMYD3, SNAI1, SNAI2, SNCB, SNCG, SNPH, SNTB1, SNTB2, SNTG1, SNX10, SOCS2, SORBS3, SOX10, SOX18, SOX21, SOX4, SOX7, SOX8, SOX9, SP8, SPAG16, SPAG17, SPAG5, SPARC, SPARCL1, SPATA4, SPEG, SPHKAP, SPON1, SPON2, SPRY1, SPRY2, SQLE, SRC, SRCIN1, SRD5A2, SREBF1, SREBF2, SRM, SRPX, SSTR2, SSTR3, ST18, ST6GALNAC1, ST6GALNAC2, ST6GALNAC3, ST6GALNAC6, ST8SIA3, STAR, STARD10, STARD4, STARD9, STC1, STK10, STK32C, STMN1, STN1, STOM, STOX1, STT3B, STUM, STX3, STYX, SULF1, SUSD3, SV2B, SVIL, SVOP, SWAP70, SYDE2, SYN3, SYNDIG1, SYNGR3, SYNPO, SYNPO2, SYP, SYT13, SYT15, SYT17, SYT7, SYTL2, TACR1, TACR3, TAFA3, TAFA5, TAGLN, TAGLN3, TAL1, TARBP1, TBC1D7, TBX18, TBX2, TBX20, TBX3, TBXAS1, TCF24, TDO2, TDRD9, TEAD4, TEDC1, TEKT1, TENM2, TENT5A, TENT5C, TENT5D, TESC, TESMIN, TEX2, TF, TFAP2A, TFEC, TFPI, TGFA, TGFB2, TGFBI, TGIF1, THADA, THBS2, THBS4, TIMELESS, TK1, TLL2, TLNRD1, TLR7, TMCC3, TMEM100, TMEM117, TMEM119, TMEM123, TMEM132B, TMEM14C, TMEM150C, TMEM164, TMEM178B, TMEM181, TMEM184A, TMEM200A, TMEM200B, TMEM204, TMEM221, TMEM233, TMEM26, TMEM278, TMEM37, TMEM47, TMEM63B, TMPRSS2, TMPRSS7, TMSB4X, TNFAIP2, TNFAIP8, TNFRSF25, TNFSF11, TNMD, TOM1L1, TOP1MT, TOP2A, TOR3A, TP53BP2, TP53I11, TP53I3, TP53INP1, TPD52L1, TPH2, TPX2, TRAPPC2, TREM2, TRIL, TRIM67, TRIM9, TRPC5, TRPM1, TSC22D4, TSGA10, TSHB, TSHZ1, TSPAN2, TSPAN6, TTC39A, TTC39B, TTL, TUBB6, TVP23A, TWIST2, TXN, TYRP1, UBE2QL1, UGGT2, ULK1, UMOD, UNC119, UNC13B, UNC13C, UNC5D, UNC80, UPK1B, USP12, UTS2R, VAMP2, VAT1L, VAV2, VCAM1, VCAN, VEGFD, VIM, VLDLR, VPS13C, VSTM5, VSX1, VWA1, VWA3B, VWF, VXN, WAPL, WDHD1, WDR81, WFDC2, WIF1, WNT5A, WNT6, WNT9A, XBP1, XYLT1, YAP1, ZBBX, ZBTB7B, ZBTB7C, ZC4H2, ZDHHC18, ZEB2, ZFP36L1, ZFP36L2, ZFPM1, ZIC1, ZMAT4, ZMYND12, ZNF385D, ZNF503, ZNF521, ZNF536, ZP1
Column: 12864_2024_10233_MOESM4_ESM.xlsx-Sheet1-Unnamed_1

Paper: PMC10962202
